Paper: PMC3535555
Gene lists read by software from the paper's tables and supplementary files (Rummagene). Names were converted to human gene symbols, whatever the organism studied; row order is not kept.

Column: v1.xml-Table_1-Probe
Genes (5): SP3, SP2, RP2, RP1, SP1
